Paper: PMC10888753
Source: Rummagene, which extracts columns of genes from supplementary tables. Genes are given as human symbols even where the study used another organism, and not in the table's order.

Column: media-2.xlsx-Table_S7-_5_iso_in_1_tissue-gene_id
Genes (368): NUCLEOLIN, LRRFIP2, ACYP2, IFI27, LYRM2, MAP4, NFIX, PPP2R5C, IP6K2, MATR3, CUTA, SYP, SNCA, EIF3K, ADD1, VRK3, SRRM2, SPOP, FHL1, TAF1D, ATXN2, PLD3, CCDC107, CD44, SNRPN, ZIC4, MRPS22, TTC1, ALB, SPTAN1, MYL6, KRTCAP2, CRYAB, RNPS1, PDLIM3, LRMDA, ATP5PF, TNNT1, HP, HNRNPH1, SEC11A, DPY30, GSN, SERF2, NAMPT, DYNC1I2, ACO2, RPS27L, SORBS2, PPIL3, ZSWIM7, RPL27A, SRGAP2, WDR54, LTAP1, SNRPA1, ECHDC2, CHN1, N4BP2L2, MAX, DMKN, FHL2, NDUFS8, RPL15, ELOC, MRPS5, RPL13A, COPS7A, REX1BD, PTOV1, MYL4, LRRC23, ZNG1B, PAX6, HLA-A, PSMB5, SUMF2, ARPP21, EEF1A1, PDLIM5, PRMT2, NEB, CAMK2G, DCTN1, NFIC, RPS3, LAMA4, KCNC1, SYT1, UBAP2L, CCNDBP1, LUC7L3, LST1, UBXN1, CHMP2A, NARF, CLIP1, CCNL1, RPLP0, ATP6V0A1, HINT1, NUP88, LHPP, ARL6IP4, HPS1, BCAS1, CREM, ANAPC15, SEPTIN4, UBE2D3, MYT1L, RPL17, LETMD1, CHCHD7, HEXA, SAT2, PFDN5, UPF3A, TPM3, TRMU, TPD52L1, ITIH4, HNRNPK, HAX1, SRSF11, ZNG1E, UROD, TNNT2, ITGB1, MPV17, JAML, IFTAP, CALM3, CALD1, TNNT3, FIP1L1, HCFC1R1, PRKRA, EIF3E, TRDN, TPM2, CAMTA1, AAMDC, CFH, MFF, MRPL43, MLF1, GPX4, CTSB, HLA-DMB, TECR, PSMD9, RBM4, ANAPC11, ADSL, RPS15A, APBB1, SRPK2, NRXN3, ETFA, B2M, CTSS, CMC2, PAM, ZNF83, MASP2, UBA52, MAP4K4, ACTG1, PSMA4, RBCK1, GNAS, APOC1, CACNA1A, NACA, PMPCB, APOA2, PDXDC1, C2, RPL10, STXBP1, POLR2I, CMTM5, CALM2, MAPT, SRRM1, NDUFC1, OCIAD1, MEF2C, RNF146, CTSC, HSPB7, AHI1, MORF4L2, PQBP1, POLD4, UPP1, CHD4, HARS1, WBP1, ZBED11, ACSM2B, COL6A3, TCF25, ACTB, CTSD, ARL16, METTL26, SERPING1, RPL8, SUN1, GNPTG, RBFOX2, CDC42, CRP, ITGB1BP1, RPS9, MB, ABCD4, HSD11B1L, BIN1, MRNIP, RPS24, ANAPC16, TPM4, SKA2, LGI1, CFB, HNRNPA2B1, TGIF1, PPIG, HDAC8, TSLIG1, GRHPR, G6PC3, RACK1, TMEM230, ELAVL4, RBM6, HPS4, PPP1R1B, DCXR, ARMC8, RPS20, COX4I1, RPL22, FTH1, RBM39, SERPINA1, MLST8, CAST, HSP90B1, ATP5MG, CENATAC, IL32, SFXN5, TCF4, B9D1, SPG7, CFHR2, SEPTIN2, G3BP2, DYNLL1, FGL1, SFTPC, FDPS, CENPX, NDRG2, PDE4DIP, CIRBP, RPL28, HSPD1, SP100, SMIM29, RELN, EIF4E2, TTN, TMEM205, NME3, GMFG, ALS2, SFI1, SELENOW, RPP21, TPM1, RPS15, NAP1L1, PRKAR1A, DGUOK, ASAH1, MUC1, SMIM7, PRR13, MCF2L, COA1, KLC1, FAM131A, PSMG2, SERPINB6, ASPH, SNRNP70, CAMK2B, FXYD1, FN1, KIF5C, CTSH, DCN, GUK1, HNRNPC, SH3BGR, SNAP25, KMT2E, EXOSC7, NPRL2, TAF9, TUBA1A, HMGN3, HOPX, PPIA, RHOA, MME, PNISR, HYI, APP, NME2, RNH1, RPAIN, CRELD1, CD59, TAF15, CAPN3, PAPOLA, LUC7L, AK2, NDUFV1, FCGRT, COX6C, TSPAN4, CD46, RPL30, CNBP, SAA2, BSCL2, POLR2F, PCBP2, HNRNPF, MARK3, ARPC1B, EEF1D, RETREG1, RPL41, MYBPC1, CLTA, ANXA2, TPGS2, CSF3R, SDR39U1, CTSL, DTNA, ALDOA, MRPL55, DCAF8, COMMD4, NDRG4, MBP, DBNDD2, AKAP8L, DUSP13B

Column: media-2.xlsx-Table_S7-_5_iso_in_1_tissue-gene_name
Genes (367): SMIM29, NAP1L1, LUC7L3, CD46, RNF146, PAX6, SRSF11, FHL2, EIF4E2, CCDC107, G6PC3, ITGB1BP1, SNRPN, UPF3A, PSMB5, PRKRA, JAML, PPP1R1B, COA1, SPTAN1, SFXN5, COMMD4, SFI1, COPS7A, EIF3E, SPOP, RPS20, NDUFS8, HNRNPH1, ADD1, GMFG, RPL41, PQBP1, RPL30, AHI1, MYL6, CHMP2A, CFB, WDR54, ACTB, MAP4K4, APOC1, IFTAP, NFIX, SORBS2, MRPL55, LUC7L, APP, NFIC, DMKN, SH3BGR, GRHPR, CAPN3, SFTPC, NARF, KIF5C, SYT1, SERPINB6, GPX4, CMC2, PPP2R5C, TNNT2, SNRNP70, CAMTA1, RBM4, METTL26, CTSL, ALDOA, SEC11A, HNRNPA2B1, SRRM1, CTSS, C2, APOA2, RPS15A, RPS3, SNRPA1, TAF1D, HSP90B1, TMEM230, RPL17, TPM1, RPS15, DBNDD2, CUTA, TPM4, KCNC1, FTH1, TNNT1, TPM3, EIF3K, DYNLL1, SERF2, WBP1, KMT2E, RPL27A, MME, CHD4, NPRL2, COX6C, SEPTIN4, SYP, CTSB, ANXA2, EEF1A1, ARPC1B, NDUFV1, HSD11B1L, MYL4, FGL1, RNPS1, SRPK2, HNRNPF, MATR3, PNISR, ALB, LST1, MRPL43, BIN1, COL6A3, HOPX, IP6K2, CAST, DCXR, CENATAC, UBAP2L, PSMD9, ITIH4, HARS1, ARMC8, ATP5MG, NME3, PAM, PRKAR1A, PLD3, MFF, HAX1, MARK3, MAPT, RPL10, TNNT3, UBE2D3, MRPS5, CFHR2, APBB1, TMEM205, PSMG2, MYBPC1, IL32, HLA-DMB, HINT1, B9D1, FHL1, RETREG1, PMPCB, SPG7, TAF9, ELAVL4, FAM131A, LHPP, AKAP8L, NACA, DCTN1, MLST8, HSPB7, BSCL2, PAPOLA, ZSWIM7, STXBP1, DYNC1I2, DTNA, REX1BD, AAMDC, HYI, SERPING1, PCBP2, ABCD4, CTSH, CAMK2G, RPAIN, ANAPC11, ACO2, RPL8, TGIF1, CLIP1, SNCA, CTSC, MRNIP, TRMU, SP100, ATP6V0A1, SAT2, RPL15, CRELD1, TSLIG1, TPM2, FDPS, G3BP2, MORF4L2, FCGRT, ADSL, SMIM7, RPS9, PSMA4, HLA-A, ATP5PF, HPS4, MAX, NDRG4, LTAP1, ARL16, UBXN1, PDXDC1, SRGAP2, MB, CD59, CMTM5, KRTCAP2, PRMT2, ANAPC16, RBFOX2, TCF4, DCN, RPL13A, SELENOW, LRRC23, CDC42, CCNL1, PPIL3, MBP, PPIA, CAMK2B, MASP2, LETMD1, LAMA4, NME2, RELN, CALM2, SUMF2, PTOV1, CLTA, SKA2, ZNG1E, PDLIM5, ACTG1, DPY30, HCFC1R1, EXOSC7, ANAPC15, ALS2, VRK3, NRXN3, NDRG2, RPS27L, AK2, TECR, CALD1, ACSM2B, ETFA, MEF2C, OCIAD1, DCAF8, HSPD1, PDE4DIP, DGUOK, RBCK1, SEPTIN2, RPL22, NUP88, CHN1, HMGN3, RACK1, MUC1, NUCLEOLIN, TUBA1A, SUN1, TPGS2, PRR13, CTSD, GUK1, ECHDC2, N4BP2L2, ZIC4, CIRBP, POLR2F, BCAS1, ATXN2, CREM, HP, ZBED11, MYT1L, TRDN, CFH, ZNG1B, ASAH1, TTN, NAMPT, HEXA, MAP4, EEF1D, ASPH, TCF25, B2M, CRYAB, ELOC, FN1, RHOA, RBM6, ACYP2, SDR39U1, UPP1, MPV17, RBM39, ARPP21, CHCHD7, NDUFC1, CNBP, SERPINA1, IFI27, HNRNPK, TTC1, LRRFIP2, PPIG, ZNF83, CACNA1A, NEB, HDAC8, CSF3R, TAF15, TSPAN4, SAA2, FXYD1, KLC1, RPS24, CENPX, POLR2I, LRMDA, CRP, TPD52L1, RPL28, ARL6IP4, RNH1, UROD, LGI1, MLF1, COX4I1, RPLP0, GNPTG, PDLIM3, LYRM2, HPS1, HNRNPC, CD44, GSN, CALM3, PFDN5, MRPS22, MCF2L, RPP21, SNAP25, FIP1L1, UBA52, ITGB1, POLD4, GNAS, CCNDBP1, SRRM2

Column: media-2.xlsx-Table_S9-New_iso_in_one_tissue-gene_name
Genes (27): STKLD1, MYADM, GTPBP6, VPREB3, GPR55, SPACA9, ZSWIM1, CLDND2, IFT38, SAC3D1, PTMS, LYPD8, RCC1L, RGS20, C9orf85, GALNTL5, DHX58, GAP43, ATOX1, KIF17, ABHD14B, TMOD1, TSPAN19, SPOUT1, LYPD5, ZNF789, THEMIS2
